Gene lists read by software from the paper's tables and supplementary files (Rummagene). Names were converted to human gene symbols, whatever the organism studied; row order is not kept.

Genes (41): AHDC1, ARL4C, ATF3, BACH1, BHLHE40, CD83, CSRNP1, DUSP5, EFNB2, EGR1, EGR2, EGR3, EGR4, F3, FOS, FOSB, FOXO1, GEM, HES1, HLX, ID1, JUNB, KDM6B, KLF10, KLF4, MAFB, MAFF, MCL1, MIDN, NAB2, NR4A1, NR4A2, NR4A3, PER1, PIM1, PTGS2, RCAN1, RRAD, ZC3H12A, ZFP36, ZNF697
Column: 10456_2021_9788_MOESM8_ESM.docx-0-VEGF-induced_genes_at_t_1; 10456_2021_9788_MOESM8_ESM.docx-0-VEGF-induced_genes_at_t_1_1
Caption: Electronic supplementary material 8 (DOCX 34 kb)

Genes (9): ALS2, ALS2CL, GAPVD1, RAB5C, RABGEF1, RIN1, RIN2, RIN3, RINL
Column: 10456_2021_9788_MOESM8_ESM.docx-2-Target
Caption: Electronic supplementary material 8 (DOCX 34 kb)

Genes (8): ALS2, ALS2CL, GAPVD1, RABGEF1, RIN1, RIN2, RIN3, RINL
Column: 10456_2021_9788_MOESM13_ESM.xls-Data-Gene
Caption: Electronic supplementary material 13 (XLS 92 kb)

Paper: PMC8292304
